Gene lists read by software from the paper's tables and supplementary files (Rummagene). Names were converted to human gene symbols, whatever the organism studied; row order is not kept.

Genes (500): A1BG, A2M, ABCB9, ABI3BP, ACE, ACTN1, ADA2, ADAMTS13, ADAMTSL4, ADGRF5, ADGRG6, ADIPOQ, AFM, AGT, AHNAK, AHSG, AK1, ALAD, ALB, ALCAM, ALDOA, ALDOB, ALDOC, AMBP, ANGPTL3, ANPEP, ANXA1, ANXA5, AOC3, APCS, APMAP, APOA1, APOA2, APOA4, APOB, APOC1, APOC3, APOC4, APOD, APOE, APOH, APOL1, APOM, ART3, ATRN, AZGP1, B2M, BASP1, BCAM, BCHE, BLMH, BLVRB, BST1, BTD, C16orf46, C1QA, C1QB, C1QC, C1R, C1RL, C1S, C2, C3, C4A, C4B, C4BPA, C4BPB, C5, C6, C7, C8A, C8B, C8G, C9, CA1, CA2, CACNA2D1, CADM1, CALD1, CALML5, CALR, CANX, CAP1, CASP14, CAT, CD109, CD14, CD163, CD44, CD5L, CD93, CD99, CDH1, CDH13, CDH17, CDH2, CDH5, CDH6, CDHR2, CES1, CETP, CFB, CFD, CFH, CFHR1, CFHR3, CFHR5, CFI, CFL1, CFP, CHGA, CHL1, CILP, CKM, CLEC3B, CLIC1, CLU, CNDP1, CNTN1, CNTN3, CNTN4, COL12A1, COL18A1, COL1A2, COL3A1, COL6A1, COL6A2, COL6A3, COLEC11, COLEC12, COMP, CP, CPA1, CPB2, CPN1, CPN2, CPQ, CR1, CRISP3, CRKL, CRP, CRTAC1, CSF1R, CSPG4, CST3, CSTA, CTBS, CTSB, CTSC, CTSD, DBH, DBI, DCBLD1, DCD, DPEP2, DPP4, DSC1, DSG1, DSG2, DSP, ECM1, EEF2, EFEMP1, EGFR, EHD3, ENO1, ENPEP, ENPP2, ERAP1, ERAP2, EXT1, EXT2, EXTL2, F10, F11, F12, F13A1, F13B, F2, F5, F7, F8, F9, FAP, FBLN1, FBN1, FCGBP, FCGR3B, FCN2, FCN3, FERMT3, FETUB, FGA, FGB, FGG, FGL1, FGL2, FLG2, FLNA, FLNC, FLT4, FN1, FSTL1, FTL, FUCA1, FUCA2, FYB1, GANAB, GAPDH, GC, GDI1, GDI2, GGCT, GGH, GOLM1, GOT1, GP1BA, GPI, GPLD1, GPX3, GSN, GSR, GSTO1, GSTP1, H6PD, HABP2, HBB, HBD, HEG1, HEXA, HEXB, HGFAC, HLA-A, HMCN2, HP, HPD, HPR, HPX, HRG, HSD11B1, HSP90AA1, HSP90AB1, HSP90B1, HSPA5, HSPA8, HSPB1, HSPG2, HYOU1, ICAM1, ICAM2, ICAM3, IDS, IGF2R, IGFALS, IGFBP2, IGFBP3, IGFBP4, IGFBP6, IGLL5, IL1R2, IL1RAP, IL6ST, INHBC, INPP5D, ISLR, ITGA1, ITGA2B, ITGB1, ITGB2, ITGB3, ITIH1, ITIH2, ITIH3, ITIH4, JUP, KIT, KLKB1, KNG1, KRT1, KRT10, KRT13, KRT14, KRT16, KRT17, KRT2, KRT4, KRT5, KRT6A, KRT77, KRT9, L1CAM, LAMA2, LAMB1, LAMC1, LAMP1, LAMP2, LBP, LCAT, LCN2, LCP1, LDHA, LDHB, LGALS3BP, LILRA3, LMAN2, LPA, LRG1, LRP1, LSAMP, LTF, LUM, LYVE1, LYZ, MAN1A1, MAN2A1, MAN2A2, MANBA, MARCO, MASP1, MASP2, MBL2, MCAM, MDH1, MEGF8, MEPE, MET, MINPP1, MMP2, MMRN1, MPO, MRC1, MSN, MST1, MXRA5, MYH7, MYH9, MYL6, MYOC, NAGLU, NAGPA, NCAM1, NCAM2, NEB, NEGR1, NENF, NEO1, NID1, NRCAM, NRP1, NRP2, NUCB1, OAF, OLFM1, ORM1, ORM2, OSCAR, P4HB, PARK7, PARVB, PCOLCE, PCSK9, PCYOX1, PDGFRB, PDIA3, PDIA4, PDIA6, PDLIM1, PEBP1, PEBP4, PECAM1, PEPD, PFKL, PFN1, PGD, PGK1, PGLYRP2, PI16, PIGR, PKHD1L1, PKM, PLEK, PLG, PLTP, PLXDC2, PLXNB1, PLXNB2, PNP, PON1, PON3, PPBP, PPIA, PRAP1, PRCP, PRDX1, PRDX2, PRDX5, PRDX6, PRG2, PRG4, PRKCSH, PROC, PROCR, PROS1, PROZ, PSAP, PSMA1, PSMA7, PTGDS, PTPRF, PTPRG, PTPRJ, PTPRM, PTPRS, PTPRZ1, PVR, PZP, QSOX1, RBP4, RCN1, RECK, RELN, RNASET2, S100A4, S100A7, S100A8, S100A9, SAA1, SBSN, SELENBP1, SELENOP, SELL, SELP, SEMA4B, SEMA7A, SERPINA1, SERPINA10, SERPINA11, SERPINA3, SERPINA4, SERPINA5, SERPINA6, SERPINA7, SERPINC1, SERPIND1, SERPINF1, SERPINF2, SERPING1, SH3BGRL3, SHBG, SLC38A10, SLC3A2, SMPDL3A, SOD3, SPARC, SPARCL1, SPINK5, SPP2, ST3GAL6, STAB1, STMN1, SUSD5, TAGLN2, TALDO1, TBCA, TENM4, TF, TFRC, TGFBI, TGM1, TGM3, THBS1, THBS4, TIE1, TKT, TLN1, TNC, TNXB, TPI1, TPM4, TREH, TRHDE, TTR, TUBB1, UMOD, VASN, VCAM1, VCAN, VCL, VIM, VNN1, VPS13A, VTN, VWF, WDR1, WDR44, WDR87, XPNPEP2, YWHAE, YWHAZ, ZYX
Column: MSB-15-e8793-s004.xlsx-LFQ_ClinicalData_MedianGlycatio-Unnamed_189; MSB-15-e8793-s004.xlsx-LFQ_ClinicalData_MedianGlycatio-Unnamed_190
Caption: are statistically significantly correlated, whereas TGFBI is very close to the threshold (Fig EV3; **Dataset EV2**)  Dataset EV2  Click here for additional data file

Genes (423): A2M, ABI3BP, ACE, ACTN1, ADA2, ADAMTS13, ADAMTSL4, ADGRF5, ADGRL4, ADIPOQ, AFM, AGT, AHNAK, AHSG, ALB, ALCAM, ALDOB, ALPL, AMBP, ANGPTL3, ANPEP, ANXA1, AOC3, APMAP, APOA1, APOA2, APOA4, APOB, APOC1, APOC3, APOC4, APOD, APOE, APOF, APOH, APOL1, APOM, APP, ARG1, ART3, ATRN, AZGP1, B2M, B3GNT2, B3GNT8, BASP1, BCHE, BLMH, BPGM, BPIFB1, BST1, BTD, C16orf46, C1QA, C1QB, C1QC, C1R, C1RL, C1S, C2, C3, C4A, C4B, C4BPA, C4BPB, C5, C6, C7, C8A, C8B, C8G, C9, CALD1, CAMP, CAP1, CAST, CAT, CCT7, CD109, CD14, CD248, CD44, CD5L, CD93, CD99, CDH1, CDH13, CDH19, CDH2, CDH5, CDH6, CDHR2, CEACAM1, CES1, CETP, CFB, CFH, CFHR1, CFHR3, CFHR5, CFI, CFP, CHGA, CHGB, CHI3L1, CHL1, CHMP4A, CILP2, CKM, CLEC3B, CLU, CNDP1, CNTN1, CNTN3, CNTN4, COL14A1, COL18A1, COL3A1, COL6A1, COLEC10, COLEC11, COMP, CP, CPB2, CPN1, CPN2, CR2, CRP, CRTAC1, CSF1R, CSPG4, CST3, CST6, CTBS, CTSB, CYB5R3, DAG1, DBH, DPP4, DSC1, DSG1, DSG2, ECM1, EEF1G, EEF2, EFEMP1, EGFR, ENG, ENPEP, ENPP2, ERAP2, ERVMER34-1, EXT1, EXT2, F10, F11, F12, F13A1, F13B, F2, F5, F7, F8, FAH, FAM20C, FAM3C, FAP, FBLN1, FBN1, FCGBP, FCN2, FERMT3, FGA, FGG, FGL1, FN1, FSTL1, FTH1, FUCA1, FUCA2, GC, GDI2, GGH, GGT7, GP1BA, GP5, GPLD1, GPT, GPX3, GSN, GUSB, H6PD, HABP2, HBB, HBD, HEG1, HEXA, HEXB, HGFAC, HMCN1, HMCN2, HP, HPD, HPR, HPX, HRG, HRNR, HSPD1, HSPG2, HYOU1, ICAM1, ICAM2, IGF2R, IGFALS, IGFBP3, IGFBP4, IGFBP5, IGFBP6, IGFBP7, IGK, IGL, IL1RAP, IL6ST, INHBE, INPP5D, ISLR, ITGA1, ITGB1, ITGB2, ITIH1, ITIH2, ITIH3, ITIH4, IVL, JUP, KIT, KLKB1, KNG1, KRT1, KRT10, KRT14, KRT16, KRT2, KRT5, KRT78, KRT80, KRT9, LAMA2, LAMB1, LAMB2, LAMC1, LAMP1, LAMP2, LBP, LCAT, LDHB, LEPR, LGALS1, LGALS3BP, LILRA2, LILRA3, LMAN2, LMNA, LOC102724971, LPA, LRG1, LRP1, LUM, LXN, LYZ, MAN1A1, MAN1C1, MAN2A1, MAN2A2, MAN2B2, MANBA, MARCKS, MASP1, MASP2, MBL2, MCAM, MEGF8, MET, MINPP1, MMP2, MMRN1, MST1, MYH9, MYL6, NCAM1, NCAM2, NEB, NECTIN1, NEGR1, NEO1, NID1, NOTCH3, NPTXR, NRCAM, NUCB1, OAF, OGN, OLFM1, ORM2, OSCAR, P4HB, PAM, PAPLN, PARVB, PCDH18, PCOLCE, PCSK1N, PCSK9, PCYOX1, PDCD6, PDGFRB, PECAM1, PEPD, PFKL, PFN1, PGLYRP2, PHB2, PI16, PIGR, PKHD1L1, PKP1, PLA2G7, PLG, PLOD1, PLTP, PLXDC2, PLXNB1, PLXNB2, PLXND1, PM20D1, PON1, PON3, PPBP, PRCP, PRG4, PRKCSH, PROC, PROCR, PROS1, PROZ, PSAP, PSMA5, PSMA7, PSME2, PTGDS, PTPRC, PTPRG, PTPRJ, PTPRS, PVR, PZP, RBP4, RELN, RGMA, RTN4RL2, S100A4, S100A6, S100A7, S100A8, S100A9, SAA1, SBSN, SELENOP, SELL, SERPINA1, SERPINA10, SERPINA11, SERPINA12, SERPINA3, SERPINA4, SERPINA5, SERPINA6, SERPINA7, SERPINC1, SERPIND1, SERPINF1, SERPINF2, SERPING1, SFTPB, SHBG, SHH, SLC38A10, SLC3A2, SMPDL3A, SNED1, SOD3, SPARCL1, SPINK5, SPINT1, SPP2, ST3GAL6, STAB1, STMN1, SUSD5, TAGLN2, TALDO1, TF, TFRC, TGFBI, TGOLN2, THBS1, THBS4, TLN1, TMEM132C, TMEM25, TNN, TNXB, TREML1, TUBB1, UGP2, VASN, VCAM1, VNN1, VTN, VWF, WDR1, YWHAH, YWHAZ
Column: MSB-15-e8793-s003.xlsx-684_quantified_proteins-Gene_names
Caption: with a mean age of 57 years and a mean BMI of 28 kg/m2 (**Dataset EV1**)  Dataset EV1  Click here for additional data file

Genes (329): A2M, ABI3BP, ACE, ACTN1, ADA2, ADAMTS13, ADAMTSL4, ADGRF5, ADIPOQ, AFM, AGT, AHNAK, AHSG, ALB, ALCAM, ALDOB, AMBP, ANGPTL3, ANPEP, ANXA1, AOC3, APMAP, APOA1, APOA2, APOA4, APOB, APOC1, APOC3, APOC4, APOD, APOE, APOF, APOH, APOL1, APOM, ATRN, AZGP1, B2M, B3GNT2, BASP1, BCHE, BLMH, BST1, BTD, C16orf46, C1QA, C1QB, C1QC, C1R, C1RL, C1S, C2, C3, C4A, C4B, C4BPA, C4BPB, C5, C6, C7, C8A, C8B, C8G, C9, CALD1, CAMP, CAP1, CAT, CD109, CD14, CD248, CD44, CD5L, CD93, CD99, CDH1, CDH13, CDH2, CDH5, CES1, CETP, CFB, CFH, CFHR1, CFHR3, CFHR5, CFI, CFP, CHGA, CHGB, CHL1, CILP2, CKM, CLEC3B, CLU, CNDP1, CNTN1, CNTN3, COL18A1, COL6A1, COLEC10, COLEC11, COMP, CP, CPB2, CPN1, CPN2, CRP, CRTAC1, CSF1R, CSPG4, CST3, CTBS, CYB5R3, DBH, DPP4, DSG1, DSG2, ECM1, EFEMP1, EGFR, ENPEP, ENPP2, ERAP2, EXT2, F10, F11, F12, F13A1, F13B, F2, F5, F7, F8, FAH, FAM3C, FAP, FBLN1, FBN1, FCGBP, FCN2, FERMT3, FGA, FGG, FGL1, FN1, FUCA1, GGH, GP1BA, GP5, GPLD1, GPT, GPX3, GSN, H6PD, HABP2, HBB, HBD, HEG1, HEXA, HEXB, HGFAC, HMCN2, HP, HPR, HPX, HRG, HRNR, HSPG2, HYOU1, ICAM1, ICAM2, IGF2R, IGFALS, IGFBP3, IGFBP5, IGFBP6, IGK, IGL, IL1RAP, IL6ST, INPP5D, ISLR, ITGB2, ITIH1, ITIH2, ITIH3, ITIH4, IVL, KIT, KLKB1, KNG1, KRT1, KRT10, KRT16, KRT2, KRT5, KRT9, LAMA2, LAMB1, LAMP1, LAMP2, LBP, LCAT, LDHB, LEPR, LGALS3BP, LILRA2, LOC102724971, LPA, LRG1, LRP1, LUM, LYZ, MAN1A1, MAN2A1, MAN2A2, MANBA, MASP1, MASP2, MBL2, MCAM, MEGF8, MET, MINPP1, MMP2, MMRN1, MST1, MYH9, NCAM1, NEO1, NID1, NRCAM, NUCB1, OLFM1, ORM2, P4HB, PAM, PAPLN, PCOLCE, PCSK9, PCYOX1, PDCD6, PDGFRB, PECAM1, PEPD, PGLYRP2, PI16, PIGR, PKHD1L1, PLA2G7, PLG, PLTP, PLXDC2, PLXNB1, PLXNB2, PON1, PON3, PPBP, PRG4, PRKCSH, PROC, PROCR, PROS1, PROZ, PSMA7, PSME2, PTGDS, PTPRG, PTPRJ, PTPRS, PVR, PZP, RBP4, RELN, RGMA, S100A4, S100A7, S100A8, S100A9, SAA1, SBSN, SELENOP, SELL, SERPINA1, SERPINA10, SERPINA11, SERPINA3, SERPINA4, SERPINA5, SERPINA6, SERPINA7, SERPINC1, SERPIND1, SERPINF1, SERPINF2, SERPING1, SFTPB, SHBG, SLC38A10, SMPDL3A, SOD3, SPARCL1, SPINK5, SPINT1, SPP2, ST3GAL6, STAB1, STMN1, SUSD5, TAGLN2, TALDO1, TF, TFRC, TGFBI, TGOLN2, THBS1, THBS4, TLN1, TMEM132C, TNN, TNXB, VASN, VCAM1, VNN1, VTN, VWF, WDR1, YWHAZ
Column: MSB-15-e8793-s003.xlsx-dataset_after_filtering_520-T_Gene_names; MSB-15-e8793-s003.xlsx-dataset_after_imputation_520-T_Gene_names; MSB-15-e8793-s003.xlsx-ANOVA_5groups-T_Gene_names
Caption: with a mean age of 57 years and a mean BMI of 28 kg/m2 (**Dataset EV1**)  Dataset EV1  Click here for additional data file

Genes (269): A2M, ABI3BP, ACTN1, ADAMTS13, ADGRF5, ADIPOQ, AFM, AGT, AHSG, ALB, ALCAM, ALDOB, AMBP, ANGPTL3, ANPEP, ANXA1, AOC3, APMAP, APOA1, APOA2, APOA4, APOB, APOC1, APOC3, APOC4, APOD, APOE, APOF, APOH, APOL1, APOM, ATRN, AZGP1, B2M, BASP1, BCHE, BLMH, BTD, C16orf46, C1QA, C1QB, C1QC, C1R, C1RL, C1S, C2, C4A, C4B, C4BPA, C4BPB, C5, C6, C7, C8A, C8B, C8G, C9, CAMP, CAT, CD109, CD14, CD248, CD44, CD5L, CD93, CD99, CDH13, CDH2, CDH5, CETP, CFB, CFH, CFHR1, CFHR3, CFI, CFP, CHGA, CHGB, CHL1, CKM, CLEC3B, CLU, CNDP1, CNTN1, CNTN3, COL18A1, COL6A1, COLEC11, COMP, CP, CPB2, CPN1, CPN2, CRP, CRTAC1, CSF1R, CST3, CTBS, DBH, DPP4, DSG2, ECM1, ENPEP, ENPP2, ERAP2, F10, F11, F12, F13A1, F13B, F2, F5, F7, F8, FAH, FAM3C, FAP, FBLN1, FBN1, FCGBP, FCN2, FERMT3, FGA, FGG, FGL1, FN1, FUCA1, GGH, GP1BA, GP5, GPLD1, GPT, GPX3, GSN, H6PD, HABP2, HBB, HBD, HEG1, HEXA, HGFAC, HP, HPR, HPX, HRG, HRNR, HSD11B1, HSPG2, HYOU1, ICAM1, ICAM2, IGF2R, IGFALS, IGFBP3, IGK, IGL, IL1RAP, IL6ST, INPP5D, ISLR, ITGB2, ITIH1, ITIH2, ITIH3, ITIH4, KLKB1, KNG1, LAMA2, LAMB1, LAMP1, LAMP2, LBP, LCAT, LDHB, LGALS3BP, LILRA2, LOC102724971, LPA, LRG1, LRP1, LUM, LYZ, MAN1A1, MASP1, MASP2, MBL2, MCAM, MET, MINPP1, MMP2, MST1, MYH9, NCAM1, NEO1, NID1, NUCB1, OLFM1, ORM2, P4HB, PAM, PCOLCE, PCSK9, PCYOX1, PDCD6, PDGFRB, PEPD, PGLYRP2, PI16, PIGR, PKHD1L1, PLA2G7, PLG, PLTP, PLXDC2, PLXNB1, PLXNB2, PON1, PON3, PPBP, PRG4, PROC, PROCR, PROS1, PROZ, PSME2, PTGDS, PTPRS, PVR, PZP, RBP4, RELN, S100A9, SAA1, SBSN, SELENOP, SELL, SERPINA1, SERPINA10, SERPINA11, SERPINA3, SERPINA4, SERPINA5, SERPINA6, SERPINA7, SERPINC1, SERPIND1, SERPINF1, SERPINF2, SERPING1, SHBG, SLC38A10, SOD3, SPARCL1, SPP2, STAB1, TAGLN2, TALDO1, TF, TFRC, TGFBI, TGOLN2, THBS4, TLN1, TNXB, VASN, VCAM1, VNN1, VTN, VWF
Column: MSB-15-e8793-s003.xlsx-dataset_for_correlation_431_21-T_Gene_names
Caption: with a mean age of 57 years and a mean BMI of 28 kg/m2 (**Dataset EV1**)  Dataset EV1  Click here for additional data file

Genes (42): A2M, ANG, APOC1, APOM, C1QA, C1QTNF3, C6, C7, CFHR3, CLU, CNDP1, CPB2, F2, FBLN1, FCGBP, HBG2, HGFAC, IGFALS, IGFBP3, IGL, ITIH1, ITIH2, JCHAIN, KLKB1, LCAT, LGALS3BP, LYVE1, PIGR, PROC, PROS1, PVR, RBP4, SERPINA1, SERPINA11, SERPINC1, SERPIND1, SERPINF2, SMPDL3A, TGFBI, TTR, VCAM1, VWF
Column: MSB-15-e8793-s003.xlsx-57_significant_hits_cirrhosis-Gene_names
Caption: with a mean age of 57 years and a mean BMI of 28 kg/m2 (**Dataset EV1**)  Dataset EV1  Click here for additional data file

Genes (6): AFM, ALDOB, APOM, LGALS3BP, PIGR, VTN
Column: MSB-15-e8793-s003.xlsx-6_NAFLD_proteins-Gene_names
Caption: with a mean age of 57 years and a mean BMI of 28 kg/m2 (**Dataset EV1**)  Dataset EV1  Click here for additional data file

Paper: PMC6396370
